Paper: PMC11297951
Gene lists read by software from the paper's tables and supplementary files (Rummagene). Names were converted to human gene symbols, whatever the organism studied; row order is not kept.

Column: 41419_2024_6937_MOESM1_ESM.pdf-4-Gene
Genes (8): PEX5 GAPDH KLK3 PEX10 PEX13 PEX3 PEX7 PEX12
